Source: Rummagene, which extracts columns of genes from supplementary tables. Genes are given as human symbols even where the study used another organism, and not in the table's order.

Genes (8): FAU, HTR1E, RPS24, RPS25, RPS26, RPS27, RPS28, RPS29
Column: SC-015-D4SC01755B-s001.pdf-1-S23

Genes (7): C12orf57, C4A, C5, C6, C7, PLAC8, SUPT20H
Column: SC-015-D4SC01755B-s001.pdf-10-N1

Paper: PMC11134374
